Paper: PMC12225630
Gene lists read by software from the paper's tables and supplementary files (Rummagene). Names were converted to human gene symbols, whatever the organism studied; row order is not kept.

Column: peerj-13-19550-s007.xlsx-Sheet2-616_common_elements_in_List_1_and_List_2
Genes (258): ACKR1, ACSM5, ADA2, ADAMTS2, ADCYAP1, ADH1B, ADIPOQ, APOBEC3H, APOE, ARHGAP30, ARHGAP9, BLK, C1QA, C1QB, C1QC, C3, C7, CADM3, CALHM6, CCKAR, CCL1, CCL13, CCL17, CCL18, CCL19, CCL21, CCL22, CCL25, CCL5, CCN5, CCR4, CCR5, CCR7, CCR8, CD163, CD177, CD1B, CD1C, CD2, CD209, CD22, CD27, CD300LG, CD37, CD3E, CD4, CD52, CD7, CD74, CD79A, CD79B, CDO1, CHIT1, CHRDL1, CHRDL2, CIBAR2, CIDEA, CIITA, CILP, CLEC10A, CLEC17A, CLEC4G, CMA1, CMKLR1, COMP, CR2, CSF1R, CT45A1, CT83, CTSG, CTSW, CXCL9, CXCR5, DBH, DOK2, DPEP3, DPYSL4, DRD5, EBI3, ENPP7, EOMES, EPYC, FABP4, FAM180A, FAM180B, FAM78A, FCER2, FCN1, FCRL1, FCRL3, FCRL6, FCRLA, FDCSP, FGR, FMNL1, FNDC1, FOXD3, FOXL2NB, GAP43, GATA5, GBP4, GBP6, GNLY, GPIHBP1, GPR25, GPR68, GPR84, GTSF1L, GZMH, GZMK, GZMM, HAMP, HAS1, HCST, HK3, HOXC10, IDO1, IGF1, IGL, IGLL1, IGLL5, IL10RA, IL12RB1, IL21R, IL22RA2, IL2RA, IL2RB, IL4I1, INA, IRX6, ITGAL, ITGAM, ITGB2, JAKMIP1, KCNK2, KIR2DL1, KIR2DL3, KIR3DL1, KIR3DL2, KLHDC7B, KRT1, KRT14, KRT24, KRT5, LAG3, LGALS12, LILRA4, LILRB1, LILRB2, LILRB4, LRRC25, LSP1, LTA, LTB, LY9, MAL, MAP4K1, MARCO, MDGA1, MEOX1, MEOX2, MGP, MMP2, MMP25, MS4A1, MUC16, MYO1G, MZB1, NCF1, NCOR2, NCR3, NEFM, NIBAN3, NKG7, NSG2, NTRK1, NXPH4, OR2I1, OTOP3, PDCD1, PDE6G, PENK, PGLYRP2, PI16, PILRA, PLA2G2D, PNMA3, PNOC, PPP1R16B, PRAM1, PRIMA1, PROK1, PRSS21, PTGDS, RASAL3, RERGL, RETN, RSPO1, RTP5, SASH3, SELL, SELP, SERPINB13, SERPING1, SFRP1, SFRP2, SIGLEC1, SIGLEC10, SIGLEC14, SIGLEC7, SIGLEC8, SIGLEC9, SIRPG, SLAMF7, SLAMF8, SLC15A3, SLC18A3, SLC32A1, SLC37A2, SLIT3, SMIM28, SPI1, SSTR3, STX11, SV2B, TAFA1, TBC1D10C, TBX21, TCEAL2, TCEAL5, TCL1A, TESPA1, TIFAB, TIGIT, TNFRSF13B, TNFRSF18, TNFRSF8, TNXB, TPSAB1, TPSB2, TPSD1, TRARG1, TREM2, TTC24, TUNAR, TYMP, TYROBP, UBASH3A, VPREB1, VSIG4, WAS, WNT1, XCR1, XIRP1, ZAP70, ZBED2, ZNF683, ZNF80

Column: peerj-13-19550-s007.xlsx-Sheet1-1362_common_elements_in_List_1_and_List_2
Genes (788): ABCA8, ABI3, ABI3BP, ACAP1, ACKR1, ACP5, ACSM5, ADA2, ADAM12, ADAMTS16, ADAMTS2, ADCYAP1, ADCYAP1R1, ADGRB2, ADGRE1, ADGRE2, ADGRG3, ADH1B, ADIPOQ, ADRB3, AICDA, AIF1, AIM2, AIPL1, ALOX15B, ALOX5AP, ALPL, AMPD1, ANKRD33B, ANKRD55, ANXA8, APBB1IP, APCDD1L, APOBEC3A, APOBEC3D, APOBEC3G, APOBEC3H, APOC1, APOE, APOL3, APOL4, AQP5, ARHGAP25, ARHGAP30, ARHGAP9, ARHGEF6, ARRDC5, ASPA, ATP1A3, B3GAT1, BACH2, BASP1, BFSP2, BHLHE22, BLK, BNC1, BST2, BTK, BTLA, C11orf21, C14orf180, C16orf54, C1QA, C1QB, C1QC, C1S, C1orf162, C3, C3AR1, C4A, C5AR1, C6orf118, C7, CACNG6, CADM3, CALB2, CALHM6, CAMK1G, CCBE1, CCDC177, CCDC42, CCDC69, CCDC80, CCKAR, CCL1, CCL13, CCL17, CCL18, CCL19, CCL2, CCL21, CCL22, CCL23, CCL25, CCL4, CCL4L2, CCL5, CCL7, CCL8, CCN4, CCN5, CCR1, CCR2, CCR4, CCR5, CCR7, CCR8, CD14, CD163, CD177, CD180, CD19, CD1B, CD1C, CD2, CD209, CD22, CD247, CD27, CD28, CD300A, CD300C, CD300E, CD300LB, CD300LF, CD300LG, CD33, CD37, CD38, CD3D, CD3E, CD3G, CD4, CD40, CD40LG, CD48, CD52, CD53, CD6, CD7, CD72, CD74, CD79A, CD79B, CD86, CD96, CDO1, CEACAM4, CEBPE, CFH, CFHR1, CFP, CGB5, CGB8, CHIT1, CHRDL1, CHRDL2, CHST11, CHST2, CIBAR2, CIDEA, CIDEB, CIITA, CILP, CIMAP1B, CLC, CLDN18, CLEC10A, CLEC17A, CLEC4C, CLEC4D, CLEC4E, CLEC4G, CLEC6A, CLEC7A, CLEC9A, CLIC2, CMA1, CMKLR1, CMTM5, CNR1, CNR2, CNTN1, COL11A1, COL14A1, COL23A1, COLEC12, COMP, CP, CPA3, CR1, CR2, CRTAM, CSF1, CSF1R, CSF2RB, CSF3R, CT45A1, CT83, CTLA4, CTSG, CTSW, CX3CL1, CXCL10, CXCL13, CXCL9, CXCR5, CXCR6, CYBB, CYP1B1, CYP4F22, CYRIA, CYSLTR1, CYSLTR2, CYTH4, CYTL1, DAZL, DBH, DCN, DCSTAMP, DEFB124, DERL3, DNAJC5B, DNASE1L3, DNER, DOCK2, DOK2, DOK3, DPEP2, DPEP3, DPT, DPYSL4, DRD5, DRGX, EBF2, EBF3, EBI3, EFEMP1, EGR2, ELAVL4, ELOVL3, ENPP2, ENPP7, ENTHD1, EOMES, EPYC, ERICH3, EVI2B, EVL, F13A1, FABP4, FAM107A, FAM180A, FAM180B, FAM20A, FAM78A, FASLG, FBXO39, FCER1G, FCER2, FCGR1A, FCGR2B, FCGR3A, FCGR3B, FCMR, FCN1, FCRL1, FCRL2, FCRL3, FCRL4, FCRL5, FCRL6, FCRLA, FDCSP, FFAR3, FGD2, FGR, FLI1, FLT3, FMNL1, FMO2, FNDC1, FOLR2, FOLR3, FOXD3, FOXL2NB, FPR1, FPR3, FYB1, GABRG2, GALNT15, GAP43, GAPT, GAS1, GATA3, GATA5, GBP1, GBP4, GBP5, GBP6, GDF6, GFPT2, GFRA2, GGTA1, GIMAP1, GIMAP4, GIMAP6, GIMAP7, GIMAP8, GJB6, GLT1D1, GMFG, GNGT2, GNLY, GPIHBP1, GPNMB, GPR15, GPR171, GPR174, GPR25, GPR27, GPR31, GPR68, GPR84, GPR88, GREM1, GSDMC, GTSF1L, GUCA1A, GZMA, GZMH, GZMK, GZMM, HAMP, HAPLN3, HAS1, HAVCR2, HCK, HCLS1, HCN2, HCST, HDC, HK3, HMX3, HOXC10, HOXC8, HPCAL4, HRH2, HS3ST2, HSD11B1, HTR7, HTRA4, HVCN1, ICAM1, ICAM3, ICOS, IDO1, IDO2, IFIT1, IFNG, IGF1, IGFL1, IGL, IGLL1, IGLL5, IKZF1, IKZF3, IL10, IL10RA, IL12B, IL12RB1, IL13, IL16, IL18BP, IL21, IL21R, IL22RA2, IL2RA, IL2RB, IL4I1, IL5RA, IL7R, IL9R, INA, IQSEC3, IRAG2, IRF4, IRX6, ITGAL, ITGAM, ITGAX, ITGB2, ITGB7, ITIH1, ITK, ITM2A, JAK3, JAKMIP1, JAML, JCHAIN, JPH4, KCNA1, KCNA3, KCND2, KCNIP1, KCNJ5, KCNK13, KCNK2, KCNQ5, KIR2DL1, KIR2DL3, KIR2DL4, KIR2DS4, KIR3DL1, KIR3DL2, KIR3DL3, KLHDC7B, KLHL6, KLRB1, KRT1, KRT14, KRT16, KRT17, KRT2, KRT222, KRT24, KRT27, KRT5, KRT6A, KRT7, KRT72, KRT84, LAG3, LAIR1, LAPTM5, LAX1, LCN10, LCP1, LCP2, LEP, LGALS12, LHX2, LILRA1, LILRA2, LILRA4, LILRA5, LILRA6, LILRB1, LILRB2, LILRB3, LILRB4, LILRB5, LIMD2, LRRC25, LRRC4C, LSP1, LST1, LTA, LTB, LY86, LY9, LY96, LYVE1, MAF, MAFB, MAGEA1, MAL, MAP1LC3C, MAP4K1, MAPK11, MAPK8IP2, MARCO, MAS1L, MATK, MC4R, MCEMP1, MCHR1, MDGA1, MEDAG, MEFV, MEI1, MEOX1, MEOX2, MFAP5, MGP, MILR1, MIXL1, MMP2, MMP25, MMRN1, MNDA, MPEG1, MRAS, MRC1, MS4A1, MS4A14, MS4A18, MS4A2, MS4A4A, MS4A6A, MUC16, MUC6, MYH6, MYO1F, MYO1G, MZB1, NCF1, NCF2, NCKAP1L, NCOR2, NCR1, NCR3, NEFM, NFAM1, NFATC1, NGFR, NIBAN3, NKG7, NLRC3, NLRP1, NLRP7, NNMT, NPY2R, NR4A3, NRROS, NSG2, NTRK1, NTSR1, NUGGC, NXPH4, OAS2, OLFM1, OLR1, OPRL1, OR2I1, OSCAR, OSM, OTOP2, OTOP3, P2RX7, P2RY10, P2RY12, P2RY13, P2RY8, PARVG, PCSK2, PDCD1, PDCD1LG2, PDE1B, PDE6G, PDGFRL, PENK, PGLYRP2, PHF24, PHOX2B, PI16, PIK3CD, PIK3R5, PIK3R6, PILRA, PLA2G2D, PLA2G7, PLAAT4, PLCG2, PLCXD3, PLP1, PNMA3, PNOC, POSTN, POU2AF1, POU2F2, POU3F1, PPP1R16B, PPP2R2B, PRAM1, PRF1, PRIMA1, PRKAR2B, PRKCB, PROK1, PRPH, PRRT4, PRSS21, PSTPIP1, PTAFR, PTCRA, PTGDS, PTGIS, PTPN5, PTPRC, PVALB, PYHIN1, RAB31, RAB33A, RAB39B, RAB3C, RAB42, RADIL, RASAL3, RASGRP2, RASGRP4, RASSF2, RASSF5, RCSD1, RERGL, RETN, RHEX, RHOH, RIMBP3, ROBO3, RORB, RPE65, RSPO1, RTBDN, RTP5, RUFY4, S100A8, S100B, SAA1, SASH3, SCARA5, SCIMP, SDK1, SDS, SEC14L6, SECTM1, SELE, SELL, SELP, SELPLG, SEMA3D, SEMA3G, SEPTIN1, SERPINB13, SERPINB3, SERPINB7, SERPINE1, SERPINF1, SERPING1, SFRP1, SFRP2, SH2D1A, SHISAL2A, SIGLEC1, SIGLEC10, SIGLEC11, SIGLEC12, SIGLEC14, SIGLEC5, SIGLEC6, SIGLEC7, SIGLEC8, SIGLEC9, SIRPB1, SIRPB2, SIRPG, SIT1, SLA, SLA2, SLAMF1, SLAMF7, SLAMF8, SLC11A1, SLC12A3, SLC15A3, SLC18A3, SLC2A5, SLC31A2, SLC32A1, SLC35F3, SLC37A2, SLC6A17, SLC9A9, SLIT3, SLITRK2, SMIM28, SMIM43, SMTNL1, SNAI3, SOST, SP140, SPATC1, SPHK1, SPI1, SPIB, SPN, SPOCK2, SPRR1B, SPTBN4, SRPX, SSTR3, ST6GALNAC5, STX11, SUSD2, SV2B, SYT4, SYT6, TAFA1, TAGAP, TASL, TBC1D10C, TBX1, TBX21, TCEAL2, TCEAL5, TCEAL6, TCF23, TCL1A, TENM3, TENM4, TESPA1, THBS2, THEMIS2, TIFAB, TIGIT, TIPE2, TLL1, TLR10, TLR7, TLR8, TM6SF1, TMEM156, TMEM229A, TMEM273, TMEM52B, TMIGD3, TNFAIP2, TNFRSF13B, TNFRSF13C, TNFRSF17, TNFRSF18, TNFRSF8, TNFRSF9, TNFSF13B, TNFSF14, TNFSF4, TNFSF8, TNNT3, TNXB, TOGARAM2, TPSAB1, TPSB2, TPSD1, TRAF3IP3, TRARG1, TRAT1, TREM2, TREML1, TRPV2, TRPV6, TSKS, TSPAN32, TTC24, TUBB4A, TUNAR, TYMP, TYROBP, UBASH3A, UBD, UBE2L6, UGT3A2, UNC13A, UNC5A, VAX2, VCAM1, VMO1, VPREB1, VPREB3, VSIG4, VSTM1, WARS1, WAS, WDFY4, WIPF1, WNT1, XCL2, XCR1, XIRP1, XKR7, ZAP70, ZBED2, ZBTB32, ZNF385A, ZNF385D, ZNF683, ZNF80, ZNF804A, ZNF831
